Paper: PMC8961688
Source: Rummagene, which extracts columns of genes from supplementary tables. Genes are given as human symbols even where the study used another organism, and not in the table's order.

Column: fneur-13-811686.nxml--Unnamed_2
Caption: referred to recent publications (1, 63–69). A comprehensive classification of NCL is given in **Table 3**  NCL: genetic, biochemical and ultrastructural features of each formCLN1CLN2CLN3CLN4CLN5CLN6CLN7CLN8CLN10CLN11CLN12CLN13CLN14
Genes (10): KCTD7, MFSD8, CLN6, CLN8, CTSD, ATP13A2, CLN5, CLN3, TPP1, PPT1

Column: fneur-13-811686.nxml--Unnamed_0
Genes (13): CLN5, GRN, CTSD, CLN6, MFSD8, TPP1, KCTD7, PPT1, DNAJC5, ATP13A2, CLN8, CTSF, CLN3

Column: fneur-13-811686.nxml--Unnamed_4
Genes (9): ATP13A2, DNAJC5, CLN5, TPP1, CLN8, CLN3, CLN6, PPT1, MFSD8

Column: Table_1.DOCX-0-mutated_gene
Caption: progressing to human clinical trials [(39, 128); see Section Pathology and Pathogenetic Mechanisms]. In **Supplementary Table 1**  Click here for additional data file
Genes (8): TPP1, MFSD8, CLN5, CLN3, CLN6, CLN8, PPT1, CTSD

Column: Table_1.DOCX-1-Disease
Caption: progressing to human clinical trials [(39, 128); see Section Pathology and Pathogenetic Mechanisms]. In **Supplementary Table 1**  Click here for additional data file
Genes (6): CLN5, PPT1, GRN, DNAJC5, TPP1, CLN3
